Paper: PMC5604062
Gene lists read by software from the paper's tables and supplementary files (Rummagene). Names were converted to human gene symbols, whatever the organism studied; row order is not kept.

Column: fendo-08-00233.nxml--Gene
Caption: PCR amplifications were performed in an Mx **3**  Commercial primer sets used for real-time PCR analysisBAXBCL2L2PLIN2SLC27A4 (FATP4)LEPRSLC2A4 (GLUT4)LEP
Genes (5): BAX BCL2L2 LEP LEPR PLIN2
